Paper: PMC11735407 (part 6 of 6)
Source: Rummagene, which extracts columns of genes from supplementary tables. Genes are given as human symbols even where the study used another organism, and not in the table's order.

Column: 41588_2024_2025_MOESM16_ESM.xlsx-ExtDataFig7c-Unnamed_0
Genes (10): PIK3IP1, CIC, SOX12, MAF, RFX5, DDIT4, SLC43A2, TSC22D1, REV3L, CCNG2
